Paper: PMC10701022
Gene lists read by software from the paper's tables and supplementary files (Rummagene). Names were converted to human gene symbols, whatever the organism studied; row order is not kept.

Column: IJG2023-3914687.nxml--Gene_symbol
Caption: We select 12 genes with degrees ≥ 10 as hub genes. In **Table 2**  Function of 12 hub genesCOL11A1ASPMCTSKOAS1PLAUEPHA4ITGA3RUNX2CXCL5FAM150BCPA2GABRP
Genes (12): CXCL5 ITGA3 OAS1 EPHA4 COL11A1 CPA2 ALKAL2 CTSK PLAU GABRP ASPM RUNX2
